Gene lists read by software from the paper's tables and supplementary files (Rummagene). Names were converted to human gene symbols, whatever the organism studied; row order is not kept.

Genes (21): ANKRD11, ARID1B, CHD2, DYRK1A, GABRB3, GNAO1, GRIN2B, HUWE1, KMT5B, MYH9, NRXN1, POGZ, PTCHD1, RELN, SCN1A, SCN2A, SCN8A, SETD5, STXBP1, SYNGAP1, TRIO
Column: v1.xml-Table_1-GeneSymbol; v1.xml-Table_2-GeneSymbol

Paper: PMC4586073
